Gene lists read by software from the paper's tables and supplementary files (Rummagene). Names were converted to human gene symbols, whatever the organism studied; row order is not kept.

Genes (14): ADH4, APAF1, ATP4B, BCL2, BRCA1, BTG2, DNMT3B, E2F3, IDO1, PTEN, SFRP1, SLC34A2, SOX11, SOX7
Column: fcell-10-997633.pdf-0-E-cadherin

Genes (10): BTG1, CD274, EGFR, LAMA4, MYC, PBLD, PTEN, RBMS3, STC1, TPM1
Column: fcell-10-997633.pdf-4-RASL11B

Genes (8): AIFM2, AKAP12, BRI3, CYLD, HOXA11, MTSS1, PTEN, SMARCB1
Column: fcell-10-997633.pdf-6-ALG9

Paper: PMC9760833
